Gene lists read by software from the paper's tables and supplementary files (Rummagene). Names were converted to human gene symbols, whatever the organism studied; row order is not kept.

Genes (15): ERCC6L2, DOCK3, FANCA, RFWD3, BRIP1, FAN1, KMT2C, FANCM, SLX4, FAAP100, BRCA2, ELF3, FANCI, FANCD2, SLC39A4
Column: 13000_2021_1086_MOESM1_ESM.docx-0-Genes
Caption: performed using the PTC-200PC instrument (BIO-RAD, USA). Primer sequences are shown in Supplementary Table **1**  Additional file 1: Supplementary Figure 1 Somatic variation Circos plot display. Supplementary Figure 2. Public datas (source: Onco KB). Supplementary Table 1. The Primers of somatic and germline mutations. Supplementary Table 2. The germline variants in Fanconi’s anemia pathway genes in the proband’s corresponding non-tumor tissue by WES

Genes (16): UBE2T, FAAP100, FANCA, ERCC4, BRCA2, FANCL, RFWD3, FANCD2, FANCM, SLX4, ERCC6L2, CENPS-CORT, FANCI, BRIP1, FANCE, FAN1
Column: 13000_2021_1086_MOESM1_ESM.docx-1-Gene

Paper: PMC8034126
